Paper: PMC10036854
Gene lists read by software from the paper's tables and supplementary files (Rummagene). Names were converted to human gene symbols, whatever the organism studied; row order is not kept.

Column: Table_5.csv--EMT-related_genes
Caption: tumors, we further explored the correlation among rad-score, IL1B expression, and EMT-related genes ( **Table S5**)  The list of EMT-related genes. EMT, epithelial-to-mesenchymal transition  Click here for additional data file
Genes (200): TPM2, SGCG, FSTL1, FZD8, ECM1, SERPINE1, MGP, FBLN5, ENO2, COL1A2, SLIT2, MXRA5, DAB2, WIPF1, PTX3, IGFBP4, FBN2, IGFBP3, COPA, TNC, COL6A3, TNFRSF12A, SFRP4, MYL9, FBN1, ITGA5, COL4A2, SGCB, HTRA1, INHBA, POSTN, IL6, THBS1, ITGB5, TGFBI, FN1, COL16A1, CAP2, THY1, EFEMP2, DPYSL3, SNAI2, NT5E, PLOD3, SERPINH1, MMP2, CCN1, PVR, DKK1, TIMP3, GPC1, SCG2, SLC6A8, GADD45A, TGM2, JUN, MEST, GADD45B, COL12A1, FGF2, COL3A1, WNT5A, ANPEP, PLOD1, COL8A2, COL5A1, CDH11, TGFB1, LAMA1, MATN3, CD44, ELN, GPX7, PMP22, CAPG, MMP14, RGS4, VEGFA, PRRX1, COL6A2, MAGEE1, APLP1, IL15, COLGALT1, PCOLCE2, NOTCH2, SPOCK1, COL5A2, LOXL2, IGFBP2, NID2, COL11A1, VIM, CTHRC1, LOXL1, VCAN, PDGFRB, GJA1, FAP, LAMA2, AREG, SAT1, GAS1, ACTA2, VEGFC, SDC4, EMP3, LAMC1, ITGB3, OXTR, SDC1, NNMT, TNFRSF11B, MSX1, EDIL3, COMP, COL1A1, GREM1, IL32, PFN2, MCM7, BMP1, LUM, BDNF, TIMP1, COL5A3, THBS2, ITGA2, FMOD, MATN2, CXCL12, PMEPA1, BASP1, TNFAIP3, CCN2, COL4A1, TAGLN, FSTL3, DCN, SGCD, VCAM1, LRRC15, PTHLH, LRP1, SNTB1, ADAM12, QSOX1, COL7A1, LOX, MMP3, CXCL6, FBLN1, ITGB1, ABI3BP, CD59, MFAP5, CXCL8, TPM4, TGFBR3, FAS, PDLIM4, LGALS1, FOXC2, ITGAV, CDH2, CXCL1, SERPINE2, CRLF1, FERMT2, CADM1, PCOLCE, SPARC, PRSS2, ECM2, FUCA1, MMP1, BGN, GEM, PLAUR, MYLK, GLIPR1, PPIB, DST, SLIT3, LAMC2, TFPI2, CALD1, FLNA, FBLN2, P3H1, RHOB, CDH6, ID2, NTM, SFRP1, SPP1, TPM1, LAMA3, CALU, PLOD2
